Paper: PMC10896791
Gene lists read by software from the paper's tables and supplementary files (Rummagene). Names were converted to human gene symbols, whatever the organism studied; row order is not kept.

Column: 12035_2023_Article_3633.nxml-Table_2-Primer
Genes (17): APOE ATG7 FGF2 GAPDH LIN28A NANOG NES PAX6 POU5F1 PRRX1 PTEN SIRT1 SOX1 SOX17 SOX2 STAT3 TCEAL1

Column: 12035_2023_Article_3633.nxml-Table_5-Unnamed_0
Genes (7): APOE ATG7 FGF2 PTEN SIRT1 STAT3 TCEAL1
